Paper: PMC6920394 (part 1 of 3)
Source: Rummagene, which extracts columns of genes from supplementary tables. Genes are given as human symbols even where the study used another organism, and not in the table's order.

Column: 41467_2019_13650_MOESM4_ESM.xlsx-Fig2_All_markers_donA-Unnamed_6
Caption: Supplementary Data 2
Genes (1521): PSMA7, DCAF13, FBN1, PTGR1, AURKAIP1, AP2S1, COL6A1, RSRC2, SNRPG, BAZ1B, HPRT1, RTL8C, KCNMA1, GGCT, RBMX, CHD4, PRC1, CD44, MMP2, HNRNPD, CEBPB, FARSB, GLS, PRR11, NFATC2IP, DCN, GMNN, SRGN, CLEC14A, BHLHE40, TWIST1, LEP, SMARCC1, NDUFB4, MXRA8, BCAP29, SSRP1, ITGA7, CLSPN, NIBAN2, SCD, MGST1, MT-ND4, GDI2, EMP2, RARS1, IGFBP7, TNNT2, PCMT1, CAP1, NDUFAF2, CAPN2, ACYP1, HAS2, PCM1, DUSP23, NUF2, TMEM35A, KHDRBS1, GNG12, TMEM171, LEPROT, GLUL, IFITM3, ANTXR1, CRIM1, TPX2, PHGDH, MPV17, SLC39A7, CSTB, PNISR, MZT1, PEG10, ACTB, MICOS10, HMGN1, SMC2, BTG1, BUB3, UCHL5, RAPSN, NASP, FLNC, MYL6B, RFC4, JSRP1, LRRC17, APLP2, SSR4, LAMTOR5, BASP1, TPM4, MRPL57, TACC3, H2AZ2, PSMD2, FANCI, LTBP2, SLFN5, ATP5F1C, MANF, CDCA8, MRAS, GEMIN6, PSMC2, NOP58, ANKRD10, MT-CO3, SUZ12, COA6, PALLD, KIF2C, KIF14, SUGP2, ITGAV, TPRKB, NPR3, ARPC4, HMMR, CXXC5, ELOB, CCT5, PHLDA1, MCFD2, SERINC1, HNRNPAB, JPT1, DLGAP5, C14orf119, EXOSC3, TPI1, FTH1, ELN, CCDC86, PLEKHO1, MSH2, MRPL33, SERPINF1, PSMB6, PSMC3, ORC6, SPON2, TUBB4B, PABPC4, SUN1, TPM3, PPIB, SCARB2, FOS, LARP1, ANLN, TCEAL4, DDX46, LACTB, HNRNPUL1, VIM, CD46, HLTF, ARSJ, DCBLD2, CCDC18, TRAM1, LAMA4, SMIM14, TYMS, ENDOD1, CDH13, DBF4, CAV2, SRRM2, PSMC3IP, TMSB15A, RPL18A, QKI, PRDX3, GSTO1, JTB, SEC31A, BTG2, IGFBP6, SNX6, CDC123, ACAT2, ATP5PB, SGCA, ZWINT, CHD3, SPTSSA, PSMA5, RABL6, FAM111A, BEX1, SLBP, STOML2, TFDP1, DHFR, NGFR, PDCD5, AIMP2, TSLP, ZFAND5, TNNT1, PLOD2, MRPL39, RAN, CENPH, CTSA, PFDN2, MRPL36, RPL7, DYNC1I2, CENPF, OST4, COX6B1, DTYMK, TRIM72, NPC2, PDGFC, HNRNPA3, METTL5, ACTL6A, PAK1, S100A10, RPL29, SDHD, MYBPH, RPLP0, MAD2L2, KPNA2, ARPC3, HMGN3, SERP1, RTF1, ATP6V1F, NKTR, MSTN, CD82, RBBP4, TCF25, DRAP1, SLTM, CCND1, MYH9, MLF2, CSNK1E, ATP6V0E1, RPL13A, KIF1B, FTL, PSMD8, CALM2, DDX21, ASF1A, TEX30, HMGB1, RPL6, SERPINH1, NPTX2, CFL1, AKAP13, ISLR, ITGA10, CKAP2L, NT5E, TPM1, MYL12A, PHF19, ETFA, EBNA1BP2, RPLP1, CLIC1, POSTN, VKORC1, TTK, CCT6A, EZR, ATP8B1, HMGB2, MAGOHB, COL12A1, CKAP4, HNRNPH1, CPM, SLC38A2, CCT8, GPX4, CCDC59, TRIP13, PGK1, MAP1B, SQLE, GRAMD2B, SQOR, IDI1, UHRF1, CDC25B, POLR3K, GSTK1, RGS10, SSR3, TP53I3, FHL2, RECQL, CTNNB1, RASA1, KIF4A, CHRAC1, FHL1, SCFD1, RPS23, RPS27, ATP5PD, SERF2, UFD1, MTCH2, NDUFS5, QSOX1, CFH, SLC3A2, TTN, NFIC, ID2, GNPNAT1, DNAJC9, UBA52, HMGB3, CDCA2, MT-ATP6, COMMD4, MORF4L2, AP2M1, NDUFB10, ATP5MC1, CCNL1, AREG, EIF6, CCT2, COX5A, CACYBP, ATP1B1, COX8A, BOLA3, USP22, PGP, TCP1, SF1, RPL8, GADD45A, PTRH2, RPS25, GMPS, RPS5, MYADM, KNSTRN, RPL7A, VEGFC, PSMA4, CDH2, REEP5, H2AX, COMT, H3-3B, ANXA5, BRD4, NUCB2, SNX5, NUCKS1, DHX9, GOLGA8A, ELL2, RBM8A, VGLL3, LAMC1, CTSC, GAPDH, HERPUD1, GK5, TCEAL3, POLE4, MT-ND3, SEC61B, VBP1, CRYAB, IRS2, IFITM10, RBPJ, NAA20, BRD3, PTMA, KGD4, PBXIP1, ABCE1, HMGN2, LMO7, SNRNP70, UACA, TPR, EHD4, IER3IP1, CANX, EXOSC9, NME1, MDH2, PSMD14, RACGAP1, PYGB, MIS18A, SMARCA4, ASPH, RRP7A, GLO1, RPL19, TM4SF1, OXTR, NUP62, ITGB5, TRIM8, CYCS, ENO1, FERMT2, PCNP, MT-ND2, IGF2, HNRNPM, NES, ADARB1, MYL9, CKAP5, COPB1, EMG1, PLPP3, RALBP1, GLRX5, MCL1, OSTC, H1-10, DIAPH3, TNNI1, POMP, ISG15, PCLAF, CLTC, MGST3, ABCF1, PLIN3, TMEM245, SHCBP1, VDAC1, TPT1, ANXA2, GRN, FBLN1, ZKSCAN1, FDPS, NFE2L1, ALCAM, FADS3, RAD21, TAF9, SUPT16H, DPP4, TIMM21, TMED9, H2AZ1, EGR1, MRPL42, KLF10, NOLC1, EIF1AX, CCDC88A, CDK4, PSMD12, CISD1, KIF22, MRPL22, DLG1, YIF1A, SNRPC, CAVIN2, ID1, TRIM59, FGF5, REXO2, PSMD11, CXCL5, CORO6, SPIN1, CDKN2C, ZMAT2, TK1, SKA3, PNO1, ROCK1, WNT5A, PRKDC, TRIR, LARP7, HSPA8, GYS1, LAMP2, PSIP1, LAMB1, VEZF1, COPZ2, RPL38, EMC3, HMOX1, FNDC3B, HELLS, SNRNP40, BCL2L12, LSM2, CHCHD7, CHIC2, LOXL1, BRI3, HJURP, TMED10, IFI6, FXR1, CELF2, ITGB3BP, HNRNPA0, NID2, GSTP1, TMEM59, PDGFA, LBR, SSB, SRA1, PTTG1, ENPP1, STIP1, GLIPR1, GNG11, RPL37A, TRMT6, HES6, DUT, BIRC2, ODF2L, TMED2, NDUFB2, FAM114A1, ITGA6, TRAPPC4, CBX5, SKIL, ALPL, ADAM9, CIRBP, GALNT7, SF3A3, SOD1, RPA3, HMGA1, AKAP12, SNRPD2, CBR1, TXN, CD59, RBBP7, DNAJB4, MYDGF, CCNB2, NSRP1, COX7A2L, NONO, PPP3CA, RPL31, TMEM160, ZEB2, FKBP11, NSD2, DYNLL1, ATP5F1A, ELK3, NIP7, LMNB2, RPS16, EPB41L2, MRPL3, STC1, CCNG2, SAV1, MME, PGRMC2, COPB2, DCTN3, SCP2, RPL35, PTX3, HDLBP, CTSD, HTATSF1, PSMD1, CRLS1, NCEH1, CENPW, HTRA1, METTL9, HEYL, ICMT, UBALD2, TUBA1A, RRM2, ANKRD1, NOG, ATP5PO, CHRNA1, RAD51AP1, SAE1, RPS18, STC2, GUK1, CKS2, PPIC, CDCA5, ANP32B, TIMM10, PLK1, CCND2, JUNB, PROCR, PLAUR, RFC2, KLF5, ATRX, AURKA, RIOK3, TFPI2, HSPH1, RRAGA, CENPM, IFT25, PTP4A2, IER2, HDAC2, ARGLU1, ARHGAP18, PAM, ADAM10, TRPV2, CTSB, BUB1, ILF3, HAT1, BCAT1, SMC1A, RABAC1, RBBP8, TEAD1, ARL6IP1, KIF23, CCDC80, N4BP2L2, NFIB, MAP4K4, COL4A1, PSMD4, ROMO1, TXNL4A, SARAF, FBXO5, CCNA2, CHEK1, SON, GOLGB1, SNRPB, EIF3A, ATP6AP2, XRCC5, PTGDS, ARHGAP29, FOXO3, TALDO1, NREP, HOXB2, GLRX3, AK4, NABP1, P4HA2, WDR43, TROAP, JAM3, SRSF9, RPS27A, DCTPP1, CKAP2, MCMBP, ODC1, STK17A, MZT2A, PON2, TMSB4X, RPL23A, AXL, SPART, DDAH2, ZFP36L2, WEE1, ITGBL1, MRPL13, RNF149, PSMB5, CALM1, CFL2, LMAN1, RPL36AL, GGH, EIF2S3, KDELR2, PTTG1IP, LRRC59, RPN1, RPS4X, FDFT1, RAB2A, SQSTM1, PLCB4, HMGA2, RIF1, UTP11, RAB13, ATG3, LRP1, CDK6, KTN1, TIMP1, STAT2, DAD1, ETFB, GLRX, OLA1, ZEB1, EMB, NUDC, MYO1B, ACP1, MT1X, EDN1, SLC25A5, EIF4G2, SRSF3, NDUFAF8, LSM7, MAN2A1, LAMP1, ADAM19, MAT2A, CCNL2, PPP1R15A, GNL3, ILF2, PLEC, MT-ND5, NTM, SRRT, LSM5, BTG3, ZNF106, PPM1G, NOP56, RPS19, HSPD1, RALA, MYO10, CCT3, SAP18, CDV3, RPL27, FKBP1A, HNRNPH3, LYAR, SC5D, STMN1, RSF1, SLC25A24, COL5A1, SRSF7, MRTO4, HSP90B1, PCDH9, UBE2N, SRI, KCNJ6, CLDN11, DCBLD1, ZC3H13, DDX39A, EIF4A3, PXN, METAP2, TMEM106C, ERH, COX7B, RPF2, MFGE8, PPIG, AHNAK, CHMP2B, GTSE1, STK17B, HSPE1, ARPC5L, MYH10, FUS, DEK, PRR13, LGALS3, NDUFS4, ADK, VPS36, MYO1C, PHIP, COL5A2, SAP30, HSPA5, NDUFB3, RRAS, FGD4, FEN1, RPA2, TAGLN, IKBIP, PRDX4, DDAH1, SDF2L1, ECT2, CMPK1, RARRES2, ARLN, SNRPA1, COL1A1, GPN3, LARP6, COX6A1, CENPE, BMPR2, RPL22, CAVIN1, PTMS, RPL15, MPC2, SERPINE2, NQO1, ARPC2, UBE2L3, ENAH, CLIC4, DEGS1, PDIA3, MT-ND4L, MFAP5, MDK, GPM6B, ANPEP, RGS4, P4HA1, STOM, IGFBP4, BRD7, FSTL1, LIMA1, VRK1, SEC14L1, FYN, UAP1, PURB, SERPINE1, TOP2A, PTGES3, GPATCH4, KRT7, EIF2B3, OGFRL1, RRM1, C12orf57, S100A4, CBX1, PSMA3, NANS, MSRB3, CCNB1, MELK, RANBP1, ATP2B1, IGF2BP3, CDKN2D, ZFP36L1, PIMREG, UBC, SERBP1, ITM2B, SMURF2, EIF1, CDC20, TUBB, ELOC, RPL32, GHITM, PDCD10, MACF1, LIMS1, PRPF4, UBE3A, DAB2, GPSM2, TTC3, SRSF5, PLPP1, CSRP2, ADM, CCNI, PXDN, RPS7, C19orf53, RPL39L, TUSC3, KDELR1, BIRC5, RNH1, SRRM1, UQCRC1, PLP2, PIN1, UCHL1, LOX, UTRN, G3BP1, ARPC5, KIF5B, EMC6, NCAPD2, MMP24OS, ZWILCH, MYF5, LACTB2, YBX1, UGP2, HLA-A, TRAM2, CEP55, MCM6, C1QBP, THY1, CDCA3, TRA2B, NFE2L2, PTS, ALYREF, SPC24, SMC3, COL6A3, TGFBR2, THBS1, EBPL, NUSAP1, XPO1, MYOD1, SKA1, ALDH3A2, RPL10A, CMC2, GREM1, MCM4, RPS6, NR2F1, PFN1, TKT, TMEM167A, SULF1, PDLIM3, POLR2L, SLC16A1, NIPBL, ABI3BP, RSRP1, ANP32A, LSM8, NDC80, RPN2, MYL12B, NUPR1, DST, NR4A1, NMT2, IGFBP3, GNAS, USP1, MKKS, CYB5R3, MRPL37, SLC20A1, AK5, CSDE1, RPL11, LIMCH1, MCM7, PLEKHA6, NDUFA6, DYNLRB1, USP47, COL1A2, PHLDA3, SF3B4, SPDL1, PDLIM2, SELENOW, NPM1, CDCA4, RPS8, CKS1B, MRPL51, CEP15, TGFBI, EIF2B2, DKK1, BIN1, FABP5, SH3BGRL3, LRR1, RSU1, VMP1, IFI16, PSAP, RCSD1, AP1S2, NOL7, MATR3, UBE2D2, TMEM237, PLGRKT, RAPH1, MARCKSL1, MAGED1, PDIA6, RPS28, CITED2, FH, PRSS23, TIMM17A, TXNDC17, BUB1B, INSIG1, BCCIP, RB1CC1, ARL6IP5, ARHGAP11A, MYLK, MIS18BP1, RPS21, ARF4, GINS2, RAB1A, HNRNPU, NIFK, RHOC, MDH1, KLF9, TSLIG3A, BNIP3, DNAJA1, PCNA, GOPC, PABPC1, EXOSC8, RPL10, CKLF, PWP1, CBX3, KDELR3, SPCS3, NID1, NDUFS7, LUC7L3, SLC16A3, SRSF10, DKK3, KRT10, C12orf75, EIF3I, CCDC14, RGS2, TSC22D3, NCAPH, ARPC1B, EEF2, PSMB3, NDUFB8, MRPL18, NDUFA8, RUVBL1, KANK2, NDUFC1, RBM17, TUBA1B, FEZ2, TUBB6, HSPB3, RPS6KA2, TRMT112, ATRAID, COTL1, WSB1, MYF6, EIF5A, CDKN1A, TCEA3, RBX1, NAP1L1, EIF4B, FAT1, DEPDC1, SH3KBP1, MT2A, BEX3, CBFB, KIF20B, GOLGA4, ATAD2, MARCKS, BRK1, AURKB, ATP5IF1, PFKP, RTN4, MIF, PPA1, MZT2B, SEC13, CYB5R1, DBI, CALM3, KLF6, RHOA, UBE2C, GPC1, SYNPO2, NOP53, EIF5, FAM216A, MKI67, UFM1, INHBA, RPS13, SRP9, MFF, ANP32E, LYPD6B, SRSF2, PBK, RPS26, LSM3, SNX3, CCAR1, FAU, DDR2, CENPV, CD81, HNRNPA2B1, HES1, LGALS1, RUNX1, AKR1C1, ANKRD12, RPL34, DUSP1, EZH2, CISD3, CDK5RAP2, RPS27L, LMNB1, RBM39, HSP90AA1, SELENOM, ASB5, PPP1R3C, CYC1, SFPQ, SET, TMPO, CENPU, SLC25A36, CALD1, ANAPC13, NAP1L4, SPCS1, RPL3, PSMA1, RBBP6, PPP1CC, LTBP1, MRPS18C, KNL1, VAMP5, APOBEC3C, ANKRD11, LDHA, SMS, TIMP2, ERLEC1, SLC25A1, NHP2, CAV1, MRPS10, CARD19, RPL4, SPARC, CCT7, GAS6, RPL35A, KPNB1, KIF20A, TMEM230, CIP2A, BRIX1, ABL2, NUP37, IDH2, PBRM1, H4C3, CYBA, ADAMTS1, ALDOA, SRM, DNPH1, MT1A, PPP1CA, EIF2S1, TUBA1C, H2AJ, TNFRSF12A, CAPZB, BID, RPL21, CEBPD, AP3S1, SKA2, EPS8, WBP11, GNG5, SPC25, CCN1, CCT4, BEST1, RCN3, CCDC34, CDK2, CIB1, UQCR10, PSMG1, ANTXR2, MTHFD2, BOD1L1, UBE2G2, ID3, ERCC1, ALDH7A1, HNRNPR, AMIGO2, NOP16, SRP72, NPEPPS, VPS29, UCHL3, MRPL14, OAT, MPRIP, HNRNPF, HDGF, COL11A1, EFEMP2, RHEB, OLFML3, ARL6IP6, MT1E, ASAP1, GTF2A2, MRPL52, KIF11, DNAJC15, S100A11, CCN2, HSP90AB1, TFAM, CENPN, PHB1, FGFR4, RHOBTB3, HNRNPA1, NUDT21, SGO2, MRPL17, PPDPF, ALPK2, S1PR3, ACTC1, CTSL, GSN, WLS, DYNLT1, PA2G4, MEF2C, SMAP2, TUBA4A, PAICS, OAZ1, CKB, RRBP1, IQGAP1, UQCC2, RPS15, COL8A1, CD151, IER5, SYNE2, PTGER4, NACA, CLEC11A, ACTN4, NFKBIZ, NEDD1, CNIH4, RPL39, TUBG1, ASAP2, HSBP1, BNIP3L, AKAP9, CDK1, MRPS6, RPS2, RNASEH2A, POP7, HSD17B10, NEXN, TAGLN2, PLAU, NCAPG, IFITM2, PLOD1, SSBP1, IRF2BP2, ACTN1, LOXL2, PCBP1, LMNA, POLR2J, RAB8A, SEMA3C, APP, SIVA1, MAD2L1, CARHSP1, GTF3C6, CDC6, ZMAT3, NUDT1, GNS, MGLL, ESCO2, MYBL1, SNRPE, SMARCA1, DYNC2I2, PRELID1, TNIP1, VCAN, CAST, UCK2, SLC38A1, PODXL, HIGD1A, ROCK2, MGME1, MRC2, SMC4, RDX, PPIA, SNRPF, NIN, PARP1, CD9, AMD1, PRNP, ANKRD28, HIF1A, MXD3, SHISA9, CEP78, TMEM41B, CDH11, SERTAD2, NOP10, PSME2, LASP1, HP1BP3, TOP1, ADIRF, CCDC82, SIGMAR1, HNRNPDL, EIF4EBP1, RPSA, MT-CO2, AKR1C2, PABPN1, STAMBPL1, CAMK2D, FOXM1, LY6K, KLC1, DDX17, FLNA, CHCHD10, AOX1, RSL1D1, NNMT, MTCH1, COL3A1, NUP107, TFPI, FOSB, NBDY, CAPZA1, NUTF2, GALNT1, SOX11, COPS6, RALB, AZIN1, NUDCD1, TMEM123, DES, CENPK, YWHAH, NDUFB6, ATP5MK, RNASEH2B, NUAK1, MIDN, FGF2, CHRNB1, HSPG2, EEF1E1, DDX5, HAUS1, RPLP2, SNRPD1, CSE1L, CDH15, LEPR, PHLDA2, ACSL3, SIX1, PDCD6, LAMA2, PAK1IP1, TRIM55, SLIRP, FUBP1, RER1, MPHOSPH8, CIAO2B, MCTS1, DNMT1, RPL14, UBE2T, SNU13, VASN, LSM4, ADAMTS5, PPP1R14B, HHIP, KLHL41, PICALM, PPP1R14A, SELENOS, SHC1, ANXA1, KCTD12, MSMO1, MRPS15, HSPB1, FRMD6, RBM25, RPL13, MCM3, RPS14, CCDC167, MSI2, MT-CYB, SDHB, P4HB, BZW1, AKR1C3, TOP2B, OSTF1, MRPS12, SAT1, RUVBL2, MRPL15, NDUFC2, ASPM, NCAM1, FN1, GLRX2, ALDH1A1, TPM2, ARHGDIB, CDKN3, GADD45B, RPL22L1, UGDH, FAM162A, POLE3, CTNNAL1, TSPO, TIMP3

Column: 41467_2019_13650_MOESM4_ESM.xlsx-SuppFig_4_All_markers_donC-Unnamed_6
Caption: Supplementary Data 2
Genes (1765): TSPAN9, USP8, CRLF1, SRRM1, RCSD1, GLRX3, ALPK3, GLRX5, SRP14, ARPC1B, FGF7, ANKRD28, RPLP2, WEE1, ID3, PROCR, NEB, HSPB3, CMC2, RUNX1, TMSB10, SMAP2, HELLS, SPCS3, MYL6B, TACC3, DERA, OST4, SNRPN, CCND2, HLA-A, HDAC2, TAX1BP1, ASPM, QKI, RAMP1, SNRPG, CIAO2B, NDUFA6, POPDC3, CCNG2, RBFOX1, MCM3, LDHA, PLK2, RPL10, IDH2, WWTR1, NSMCE4A, SKIC3, AURKA, TNNT1, RPS21, SPCS1, SQLE, HLA-B, MRPL41, MRPL36, DSTN, LMNA, PSMB3, SOD1, BASP1, IDI1, CCN1, LGALS3BP, PWP1, SLC25A4, CCDC88A, COPB2, PNPLA2, CLDN5, SRM, ACTA2, H3-3B, NNMT, EIF5B, COXFA4, PTX3, DYNC2I2, FARSB, DES, HEYL, ZWILCH, DNAJC9, TUSC3, MSRB3, PHF20L1, TTC3, CCDC90B, C1orf122, AREG, GDI2, ABI2, CLDN11, PTGDS, PPP1CB, LUM, MAT2A, BRD3, S100A6, DBI, SCAND1, CENPK, KIF1B, ANK1, CRK, MYBL1, TRAPPC4, ATP5PD, RYR1, HSPA5, PLOD1, RPS14, CCNB1, BUB1B, EFEMP2, KANK2, IGFBP3, ACTG1, XPO1, MT-ATP8, LRR1, HP1BP3, GASK1B, IGF2BP3, ITGB1, FAP, CIP2A, MAGED1, UQCR10, MAP1A, SRRT, KCTD12, RPL23, DYNLRB1, SQOR, SAC3D1, MYL9, CPM, SELENOW, ARPC4, CCN2, KCNJ6, TROAP, DIAPH3, UBE2I, NGFR, PBRM1, KCNMA1, OAZ1, HERC4, COPRS, TCP1, CEBPD, MYL4, NOL11, RRP7A, GPSM2, CYBRD1, GPX8, HSPB8, HMGB2, SRSF4, ATP2A2, CENPM, TUBA1C, COX6A1, EIF4A3, DNAJC15, HIGD1A, EHBP1L1, VCAN, TMEM59, CD81, HEXA, DDX42, LMAN1, GPNMB, TCHP, SMDT1, RPS6, DYNC1LI2, NAE1, ARHGEF28, RPN1, CCT6A, NUTF2, RPL22L1, H2AZ2, LTBP1, FOSL2, LPAR1, RPL27A, ENDOD1, UGDH, MAGED2, FAM24B, SCO1, NCAM1, IGF2BP2, CDCA5, RHOC, CSTB, NCAPH, LAMP2, SETD7, MAPK1IP1L, ZC3H13, SUCLG1, OSTF1, CTNNAL1, RPL8, ENO3, KANK1, PLEKHA6, LSM7, TMOD3, HIF1A, NDUFB10, SAR1A, ERBIN, NUDT14, GLG1, REEP1, VPS29, PLP2, SNRNP40, CDCA8, RAPSN, RBFOX2, GOLIM4, ABLIM3, OS9, CDKN1A, CPPED1, TMEM38B, LAMB1, KNL1, DENR, RRM1, PPA1, TOR1AIP2, CASP3, CST3, ASF1A, LARP6, PAPSS1, RBM39, TNNC1, MAD2L2, PRC1, EIF2B2, ELOB, RAD51AP1, ARID5B, SNX3, MT2A, TMEM47, HTRA3, TUBA1A, RPL29, HAUS1, NUCKS1, CBX5, GNG11, PFKP, RDX, HHIP, MT-ND1, GOLGA8B, TYMS, SEL1L, OSTC, CFH, NDUFC2, SSB, VSIR, ATP8B1, YIF1A, TSPAN5, PSIP1, SMC4, MT-ND5, EEF1E1, IKBIP, USP1, COL12A1, MT1A, STAT2, TOM1L2, STIP1, HIPK3, HNRNPA0, BUB3, MAP4K4, TCEAL4, KHDRBS1, SMS, LAMA4, SCAF11, RPL14, KLHL30, ROMO1, PRSS23, ZRANB2, TNNT2, TIMP2, SLC38A2, PTGER4, RBM8A, PSMD1, MCFD2, TMEM158, PTPN11, MT-ND4L, COL5A1, NUDT3, ARSJ, CAV3, MYH9, PNISR, THRAP3, ARMCX3, KHDRBS3, CNIH4, CDCA3, HSPD1, MXRA8, MAN2A1, TRAK2, HAT1, ATP5MF, TRIOBP, RASA1, KIF23, H4C3, CENPE, GPATCH4, WLS, CCT2, FBLN1, RPSA, TUBB6, ACTC1, CLMP, LDB3, AURKB, ZCRB1, CTDSPL, TXNIP, GSTO1, ARPC3, ITGA6, DCLK1, SH3BGRL3, GLTP, SEC31A, DNTTIP2, EXOSC9, PFDN4, RPL19, COX6C, GNG12, PRNP, NUDC, IPO7, IQGAP1, BOLA3, EPDR1, ZFC3H1, NUP107, EIF6, HNRNPK, GSTP1, PPDPF, PHPT1, RAPGEF1, MYOD1, CEBPB, ADM, SERPINE2, PURB, ELK3, RPL24, SPAG9, PSAP, PNN, TMED4, TMEM233, COX8A, RPP30, GHITM, PCNA, SMARCC1, CCT8, PAICS, CNN3, HSP90AA1, CYRIB, YWHAG, MXRA7, NUDCD1, MMP24OS, KLF5, TMEM35A, TNFAIP2, CLEC11A, CLIC1, SNRPB, LAYN, DOK7, RPL11, MCMBP, RBMS1, NUCB2, EHD4, SNRPE, RPL13, B2M, TPM2, LYPD6B, ATOX1, RSRP1, MYMK, SNRPF, UQCR11, AKR1B1, DEK, ZFAND6, FBXO5, PTGES3, RARRES2, GOLGA4, ATP1B3, BNIP3, IL6ST, MKI67, RPS23, SRPK1, ACTB, GSN, PEA15, NAP1L1, STAT1, XRCC5, PTTG1, ATP6V1G1, EIF1AY, ENY2, PHF19, NEXN, NTM, CDC37L1, MAGOHB, MT-CO3, GNG5, PSMD11, RPL37A, GSTM3, NFE2L1, SELENOS, MT-CO1, VRK1, ZMYND8, STOML2, ORC6, SERPINE1, TRIM55, TPRKB, LSM3, TSPO, PSMC1, BARD1, FUS, CCDC18, GMNN, DTWD1, NID1, CCNB2, WASF2, CDK1, ARPC2, RPL39, PDCD5, ANXA1, SRGN, LGALS3, RTN3, FEZ2, ANKRD10, CNRIP1, YME1L1, RO60, RPS26, CRLS1, AKAP9, EXOSC3, SHISA2, EIF4B, NR2F1, MRC2, CCDC80, ANKRD13A, MRPS10, UCHL5, ELN, TSPAN3, SNX5, AURKAIP1, MIS18A, ARL4D, RCN1, SEC13, PPP1R15A, VGLL3, RPS4Y1, EIF2S2, RPS16, ARL6IP5, GPM6B, TK1, AKR1C1, ADAMTS5, GGCT, TM4SF1, PSMA4, CDKN2C, GCLM, SPC24, IRS2, LAMA2, NID2, ZBTB38, UBA2, SERPINH1, PDGFA, TPM3, ASAH1, APLP2, PLAAT3, HMGA1, IFITM2, CORO6, RFTN1, DDX39A, QSOX1, RND3, CAVIN3, LBR, KRT7, KPNA2, NUP62, NCEH1, PDLIM4, PEG10, TNFSF4, RPAIN, DCTN3, P4HA2, PGRMC2, DAB2, LRRC75A, COL3A1, CALU, KIF11, RNPS1, MYBPH, FTH1, BEX1, ALCAM, HACD3, TTLL7, PDIA3, FOXO3, RBBP8, RPL39L, PYGB, GOPC, FXR1, ID2, TBCA, SULF1, GEMIN6, BCAP29, NOP16, RPL12, COL11A1, TFPI2, ILF2, HDLBP, REXO2, SPARC, HMMR, ASAP1, FGD4, CD82, RPL13A, IGF2, PHLDA2, NPEPPS, ATP5IF1, SNX6, LIMS1, CNPY2, TRAM2, DLG1, UBAC2, MT-ND4, STAC3, BTG1, HMGN2, IFT25, EEA1, HMGB3, OXTR, MBNL1, HNRNPA2B1, S100A10, G3BP1, RPL7, MYL1, CLSPN, TSC22D3, SEC61B, BCLAF1, MT-ND3, HNRNPDL, HYCC1, HNRNPA3, TNPO1, RSF1, TCEAL3, RPL23A, CFL1, DDIT4, C1QBP, UFM1, RPS15, TACC1, WDHD1, EPS8, RNF11, FOSL1, SHCBP1, MYH8, EXOSC8, GGCX, RAB40B, LBH, CYRIA, CKS2, UTP11, GTF2F2, FKBP3, FBL, LAPTM4B, LRPAP1, ZFP36L1, ATP6AP2, HNRNPAB, PIMREG, TIMM8B, EPB41L2, PA2G4, FEN1, B3GALT2, RACGAP1, CUL5, ATP1A2, DDX17, PRR13, SGO2, SCRIB, CPSF2, JPT1, NSD2, P4HB, MLLT11, GOLGB1, HNRNPM, SNRPC, PSMD7, CD9, UBB, FUCA2, MYH7, CAVIN1, ARHGEF6, TRAPPC2L, TMPO, VMP1, RRBP1, SERINC1, CYBA, PGF, NAA15, TBL1XR1, UBE2H, UCHL1, EBP, SPC25, PDCD10, TNNT3, CDH11, GREM1, EMC3, NUP37, MAD2L1, TPM1, IFI16, CBX3, BAZ1B, FILIP1, GTF2F1, CKB, GNPNAT1, WNT5A, ATP5MC1, DBN1, POLR2L, RGS10, AKR1C3, PLPP1, HMGN3, SAE1, RALBP1, RPS4X, HES6, RPL28, SLFN5, TNS1, VIM, UBE2F, ARLN, SRSF7, MGME1, RAB8A, GINS2, VCL, ARHGAP11A, PLS3, CRIP2, PEBP1, NCAPG, PHLDA1, PLAUR, BLCAP, MEF2A, IL32, CBFB, SPON2, MSH2, DUT, SDF2L1, OSBPL8, SPDL1, TOP1, SLC7A5, RABEP1, CTNNB1, PTPN1, HNRNPA1, BIRC2, DSN1, GLRX2, GLRX, WDR83OS, APOC1, TPX2, LOXL2, NOP56, LOX, TGFBI, S100A11, LSM2, SYNPO2L, TNNC2, LRRFIP1, SLC29A1, CANX, NDUFAB1, SERBP1, ITGB6, PDAP1, ALPK2, ELP5, LPCAT4, MTLN, RAD21, FHL2, CARD19, HNRNPU, COPB1, POP7, RPL35, TMX1, RIPOR2, RBMX, RSU1, H1-10, PAK1IP1, RAD23B, CALD1, RPS18, TTK, THBS1, SELENOK, RTN4, TMSB15A, MYH3, CFLAR, BIRC5, MRPL15, RPN2, KDELR3, GRINA, CITED2, SRP9, NASP, ARF4, PLD3, TTN, STOM, MT-ATP6, RWDD1, DHX9, RCN3, CDCA2, PHLDA3, LTBP2, YIPF5, PLAT, DNM1L, MAP1LC3B, ASB5, PBXIP1, CAP1, TMEFF2, MYADM, HTRA1, UACA, MOB1A, FBN1, DCAF6, VMA21, FYTTD1, TMEM106C, CKAP4, ZNF428, TGFBR2, MCM4, SRSF9, ATP2B1, HSPG2, MRAS, NME1, TMA16, SLC3A2, EIF4G3, MRPL52, TM9SF3, NDUFA1, SGCB, TCEA3, MSTN, SMPX, PDLIM5, PNRC1, CHPF, RPS27L, RPS7, SYTL2, KIF14, ECHS1, JUN, ASPH, SRSF10, RPF2, CALCOCO2, EWSR1, GTF2A2, PCM1, HAS1, SMARCD3, ROCK1, COL6A1, STXBP6, PLIN2, KDM1A, MT-ND6, HSPB2, FAM162A, DDX21, SHD, SMIM3, C1R, CLEC14A, RHEB, ATRNL1, COA6, CDC42EP1, CCT7, KLF2, PTS, BUB1, ZWINT, ZNF22, CKAP5, CBX1, COX17, ZFR, SYNC, CTSL, TRIM72, DNAJC3, RPLP0, ACYP1, SAT1, PRDX5, HNRNPD, C5orf24, ELOC, PPFIBP1, SRI, CD59, SLC4A7, ANGPTL4, AXL, PALLD, SFPQ, BBX, P4HA1, IGFBP6, TKT, CRTAP, DNAJB4, MRPS18C, EGLN3, CDC5L, NMT2, WSB1, CDC6, RER1, F13A1, PLAU, CCT3, GLUL, SIRT2, FAM114A1, KPNB1, PDLIM3, GK5, RPS27A, TOPBP1, RGS4, GRB2, EZH2, PSMG3, DST, CKS1B, TRMT6, TCEAL9, SRSF11, BCAT1, TFAM, RAB1A, ZEB1, FOXC2, CSE1L, ARL6IP1, TUBB4B, ECT2, ARL6IP6, PTMS, HMGB1, BTG3, BLOC1S6, HMGA2, PPP3CA, RTL8C, MYO1C, PPIB, PSMD4, STC1, ANLN, TIMM10, NPR3, MYO10, AP2S1, RPL35A, CHCHD10, C6orf62, CHRAC1, RPS20, PRKDC, SLC39A10, SLIRP, RAD18, KIAA1191, RPL37, HACD1, HPRT1, GPC1, FGF5, FKBP5, SORT1, ATP6V0E1, SLX9, FKBP11, RPS24, SYAP1, COL8A1, RPS11, ANP32B, PGP, MELK, SCP2, EMP1, UBXN4, CEBPZ, ISCU, EIF1AX, RBBP7, RBPJ, NOP10, FSTL1, JSRP1, EBNA1BP2, TRAM1, IFITM3, CEP78, MLEC, TLN1, YWHAH, SELENOM, MYOG, SRPK3, TNFRSF12A, BTBD6, CCDC14, LARP7, PSMD14, LMNB1, S1PR3, MT1E, FTL, C1orf198, PLCB4, MRPL18, DDX46, ID1, MFGE8, SMC6, DNAJB11, TUBG1, ZNF207, PDHB, CDH13, RNF7, PBK, RPL31, GYS1, POLE3, COMT, KLHDC2, MMP2, CHD4, SDF4, CASQ2, TNNI1, COL4A2, HNRNPF, ALDH1A1, LSM5, HSD17B12, RPS29, ASAP2, CENPU, TRA2B, HINT2, HDIP1, UBE2C, ANKRD12, OCIAD2, CTHRC1, DCTPP1, H2AZ1, PXDN, HIPK2, GAMT, MSI2, TAF15, TRIM44, GLIPR1, BRIX1, CYLD, TUBA4A, ACTR2, CENPA, SRRM2, CHRNB1, STAU1, AP3S1, RPS9, ADAMTS1, CHEK1, MICOS13, OXSR1, RNH1, BIN1, CRIM1, ATRX, TNIP1, RPL36A, ELL2, CTNNA1, JAM2, RPS10, EDF1, DKC1, NAV3, SGCA, GTF3A, ARGLU1, BCCIP, COL6A2, ZFP36L2, RNF181, NOP58, ENO1, HOOK3, COL6A3, LACTB, AHCYL1, SNRPD2, CDK2, SCAMP2, NSMCE1, PARP1, GGH, PDIA4, ANAPC11, SMC3, DDX5, GGNBP2, PTMA, NCAPG2, ABCE1, RNASEH2B, PRPF4, DPP4, CALM2, SNX18, NCOR1, FN1, PITX2, CDV3, DNAJA1, CISD1, SEC61G, ACOT7, SGCD, CDCA4, SMARCC2, PIGT, MKKS, SLC20A1, CYB5R3, CENPV, GABARAPL2, MT-CO2, CTSB, KPNA3, RPS12, COA4, UBE2N, RPL9, HNRNPH1, DNPH1, PSMC3, MPC2, UQCC2, UBE2E2, FERMT2, EIF2S3, ARHGDIB, FABP3, C12orf75, FCGRT, EMC10, SKA3, HLA-E, SPPL2A, CCDC59, MT-ND2, MIF, HERPUD1, SRPX, N4BP2L2, CENPW, PSMA7, EZR, TIMP1, HNRNPH3, SRSF2, KIF2C, MYF6, NDUFA12, FHL1, PMP22, SF3B4, SON, RRM2, MAP4, MCAM, CCNL2, CSRP2, MRTO4, KNSTRN, GLIPR2, LUC7L3, TERF2IP, NAP1L4, ATP1A1, ATAD2, FSTL3, SEC14L1, FH, CYB5R1, OAT, CCDC34, LRP1, ITM2C, RPL26, PDLIM7, DDX6, ACTN2, ZBTB43, TEAD1, SLF2, ACSL3, EMP2, TPM4, ESCO2, CPNE3, EIF2AK2, PLK1, LMO7, KIF4A, GTF2H5, RANBP1, C15orf61, CHN1, CTSA, HMOX1, ABI3BP, SSR4, KIF20A, AOX1, NDUFA13, LIMCH1, LAMB2, TFDP1, MEF2C, VKORC1, ADAM10, CHCHD7, NPM1, MAP7D1, PGRMC1, TMEM123, RRAS, NFIC, MGST1, NES, CYCS, PPP1R14A, PPME1, FAU, ADK, ZNF106, NOL7, CUTA, LMNB2, USP53, MICU2, RPL32, METTL9, NUAK1, GPX4, ITGB3BP, RFC2, PDIA6, DEPDC7, SVIP, PRDX3, COL1A2, SYNPO2, SSBP1, PABPC1, GPR153, RAN, ILF3, MCL1, DEGS1, AFAP1L1, MLPH, CLTA, IRF2BPL, CACNB1, MCTS1, RASSF4, DNMT1, MT-CYB, SSR1, LSM4, TEX30, CHMP3, NDUFS6, RPS25, MICU1, PTTG1IP, SMC1A, BEX3, DDAH2, BAG2, CELF2, LY6K, RPL7L1, SPTBN1, NDC80, FITM1, CCT5, MALSU1, DCN, ITGA7, TXN, RPS5, AK2, EIF3A, ARPP21, TPPP3, ECH1, MRPS6, RAB13, GTF3C6, RPS2, NPTX2, TIMP3, NKTR, PSMC3IP, PSMG1, ERRFI1, TP53I3, MAGOH, SDCBP, SDHB, UHMK1, HRC, NDUFA11, RHOA, LMOD3, IFI6, PTGR1, ENPP1, TMEM263, ARHGAP29, CCBE1, TOMM20, SEMA3C, RBM17, MCM7, RPL41, RPL30, MARCKSL1, NUFIP2, LEPROT, RPL38, UBA52, ARPC5, BRI3, CAMK2N1, TRAPPC1, RPS8, ATP5PB, VSTM4, CAP2, SLC44A1, CALM1, IGFBP7, SNRPD3, PPIA, FBXO32, ZEB2, DKK3, ANXA2, PPP2R1A, LYRM2, CKAP2, CDC20, CLTB, MTHFD2, CDH15, MAP1B, DNAJC10, KIF5B, SH3GLB1, MARCKS, TPT1, MME, NPNT, ZNF556, HMGN1, BCKDK, RBM24, TSLP, RPS3A, DLGAP5, ODC1, CENPF, HOXB2, ANTXR1, TAGLN, SH3KBP1, RPL27, MRPL13, TM2D2, MAPKAP1, RABAC1, SERF2, COL4A1, RPS15A, CAVIN2, MZT1, COTL1, CDK4, OBSL1, NUSAP1, CENPN, PPA2, DRAP1, CD63, CSDE1, ANXA5, HJURP, SIVA1, SRSF3, ERH, MANF, EBPL, ITGBL1, WDR5, IGFBP4, PAK2, CHID1, RIOK3, MSN, ADAM9, POSTN, VASH2, NDUFB3, ZMAT3, MYL12B, ANKRD11, CFL2, PRRC2C, AKR1C2, FUBP1, WDR43, UBE2L3, TMSB4X, DPP7, MRPL51, KIF22, VASN, RAD50, HSPA8, MYL11, MTPN, XRCC6, OPTN, XIRP1, COX7B, RPL21, HSP90B1, SKA2, GTSE1, USP22, FADS1, PDCD4, CMPK1, CXXC5, PARVA, ERCC1, TEAD4, ANPEP, STK17B, SSRP1, NQO1, SKP1, FAM111B, CARHSP1, RPLP1, PPM1G, KPNA4, COL25A1, LGALS1, CCT4, SLC25A24, RPL34, RNASEH2A, INPP4B, C1GALT1, HINT1, VPS36, CENPH, NEDD8, RPS13, CST6, MGLL, TMF1, RPS3, PPP2R5C, RFC4, ACSL4, BZW1, TMEM109, CDC50A, NUDT16L1, H2AX, PCDH9, RPA3, LMO3, UBC, TMEM205, LSM8, GAS6, SERPINF1, H2AJ, GADD45G, MYL6, NCAPD2, ARHGAP22, SMC2, PCMT1, SH3BGRL, DUSP10, PCBP1, SORBS2, FAM50A, COX6A2, CRELD2, EEF1A1, TALDO1, ALDH1B1, ADIRF, SLC25A5, UGP2, RAI14, THY1, STK17A, JUNB, CCNA2, PDGFC, CRYAB, SNRPD1, CKLF, UBE2E1, LEP, AKAP12, CDKN3, PSMD8, LAPTM4A, MYF5, RFC1, EIF4A2, RALY, FLNA, PPP1R14B, GRAMD2B, NDUFAF8, LRRC17, STC2, TIMM13, BCL2L12, NUF2, CCDC167, BRK1, REST, PRR11, LIMA1, DUSP1, RPS17, PAFAH1B1, ROCK2, INSIG1, SLK, CCDC3, SPRY2, ATF6, GLS, CALR, ANXA6, CTTN, PSME1, ENAH, RPL3, PUM3, TRIM8, SSPN, CAST, ITM2B, G3BP2, UAP1, RARS1, SKA1, DYNLL1, OLFML2A, ANP32E, APP, CACNG1, TMEM171, MCM6, DAG1, PRDX6, MDH1, SERP1, SIX1, IFI27L2, YEATS4, MAP3K7CL, KDELR2, LYAR, AK1, PON2, TPI1, HSPE1, VAMP5, FABP5, PLOD2, ANKRD1, COX6B1, PCLAF, CACYBP, KIF20B, ALPL, STMN1, ZBTB18, ACTL6A, SMIM14, CD151, SCARB2, VDAC3, CTSC, STAMBPL1, EXOG, PRKAR2A, CEP55, CXCL5, CIRBP, TUBA1B, SERINC2, S100A4, MFAP5, PLIN3, NDUFAF2, LRP10, NR2F2, ADD3, UBE2G2, KRR1, ORMDL1, TGOLN2, RTN2, DEPDC1, PSMB6, CHD3, TAGLN2, RECQL, CBR1, NUDT15, VBP1, PRDX1, HLA-C, LAMC1, ERLEC1, CSNK1A1, CALM3, HMGCS1, RPS19, HAS2, COX7A1, CTSD, FADS3, CDKN2A, CDK6, SBDS, MACF1, KCNK6, NUDT1, CAPZB, PALMD, GRN, COPS6, RIT1, LAMP1, TOP2A, TRIP13, MYL12A, ARPC5L, TUBB, TOMM7, HDGF, SF3A3, HSPB1, MOB1B, RPL4, GPN3, TRAF4, COL5A2, DKK1, MIS18BP1, DTYMK, NME3, RPS28, KLHL41, UBE2T, NRP1, GADD45A, NUDT21, CCND1, CAVIN4, EIF2S1, MDK, FAM111A, DCBLD2, SLBP, LRRC59, FNDC5, CKAP2L, GALNT1, CHRNA1, CKM, MRPL33, COMMD4, ITGA10, OLFML3, NUCLEOLIN, COL1A1, RPS27, HNRNPR, PSMD2, BACE2, HSBP1, EIF5, PREPL, AGPAT5, PTGER2, CLIC4, EEF1D, FLNC, SUPT16H, STRN3, TPR
